Paper: PMC8451029
Source: Rummagene, which extracts columns of genes from supplementary tables. Genes are given as human symbols even where the study used another organism, and not in the table's order.

Column: PHY2-9-e14994-s001.docx-0-Target
Caption: and the cells were harvested. For an overview about the experimental matrix, see Figure **S1**  Supplementary Material  Click here for additional data file
Genes (8): CXCL8 IFIH1 TLR3 IL6 PGK1 CXCL10 LDLR ICAM1
